Gene lists read by software from the paper's tables and supplementary files (Rummagene). Names were converted to human gene symbols, whatever the organism studied; row order is not kept.

Genes (2045): A1BG, A1CF, A2ML1, A4GALT, AACS, AAK1, AANAT, AARS1, AASS, ABAT, ABCA1, ABCA8, ABCB8, ABCC2, ABCC4, ABCD4, ABCG4, ABHD12, ABHD13, ABHD6, ABHD8, ABI3BP, ABL1, ABLIM1, ABTB3, ACADVL, ACBD3, ACD, ACE2, ACHE, ACLY, ACRBP, ACSL1, ACSL3, ACSM2B, ACSM4, ACSS2, ACTL6B, ACTL7A, ACTN1, ADAD2, ADAMTS1, ADAMTS2, ADAMTS7, ADAMTSL1, ADAMTSL4, ADARB1, ADD3, ADK, ADPRS, ADRA2B, AFG2B, AFMID, AFTPH, AGL, AGXT, AHCTF1, AHNAK, AIRE, AK7, AKAP11, AKAP12, AKR1A1, ALDH3B1, ALG2, ALKBH8, ALOX15, ALOXE3, ALPL, AMBN, AMFR, AMMECR1L, AMPD2, AMPD3, ANK1, ANK2, ANK3, ANKHD1, ANKLE1, ANKLE2, ANKMY2, ANKRD12, ANKRD13D, ANKRD28, ANKRD30A, ANKRD44, ANKRD45, ANKRD55, ANKS1B, ANKS3, ANO7, ANO9, ANP32E, ANTKMT, ANXA10, ANXA11, ANXA2, ANXA6, AP3D1, AP4M1, APBB1, APCDD1L, APOBEC3D, APOBEC3G, APOL2, APOL3, APOLD1, APTX, AQR, AR, ARAP3, ARFGAP1, ARFGEF1, ARHGAP10, ARHGAP12, ARHGAP21, ARHGAP28, ARHGAP30, ARHGAP6, ARHGEF11, ARHGEF12, ARHGEF15, ARHGEF18, ARHGEF2, ARHGEF4, ARHGEF7, ARID1A, ARID2, ARID3A, ARID4B, ARMC3, ARMCX4, ARRDC1, ARSB, ARSF, ARSH, ARSK, ART5, ARVCF, ASCC3, ASPH, ASPM, ASPSCR1, ASTL, ASXL2, ATF4, ATM, ATMIN, ATOH1, ATP10B, ATP10D, ATP11A, ATP1A4, ATP1B1, ATP2A3, ATP2B3, ATP4B, ATP5MC2, ATP7B, ATR, ATXN10, ATXN2, ATXN7, AVEN, AVPI1, AXIN1, AZIN1, AZU1, B3GAT1, B3GAT3, B4GALT2, B4GALT6, B4GALT7, BABAM2, BACE2, BAG3, BAIAP3, BAMBI, BARD1, BAZ1A, BBS9, BCAT2, BCLAF1, BCOR, BCORL1, BCR, BEND2, BEND6, BEX5, BFSP1, BIK, BIN1, BIRC6, BMP1, BMPER, BRCA1, BRCA2, BRD1, BRD10, BRD4, BRD8, BRF1, BRMS1L, BRPF3, BTBD2, BTLA, BTN2A2, BTN3A3, C1QTNF1, C1QTNF2, C1RL, C1S, C2CD2L, C2CD4A, C3, C4BPB, CA2, CA6, CACHD1, CACNA1A, CACNA1B, CACNA1C, CACNA2D4, CACNG3, CACNG5, CADPS, CAND1, CAPN13, CAPRIN1, CAPRIN2, CARD6, CARTPT, CASC3, CASP14, CASP3, CATSPER1, CBFA2T3, CBL, CBS, CCDC102B, CCDC116, CCDC146, CCDC158, CCDC17, CCDC18, CCDC33, CCDC34, CCDC61, CCDC62, CCDC69, CCDC81, CCDC85B, CCDC87, CCDC90B, CCN4, CCNB3, CCNP, CCR3, CCRL2, CCS, CD14, CD1C, CD1E, CD207, CD209, CD244, CD274, CD276, CD300LB, CD34, CD7, CD74, CD93, CD96, CD99, CDAN1, CDC14A, CDC25B, CDC42EP1, CDC73, CDCA7L, CDCP1, CDH1, CDH15, CDH26, CDH3, CDH7, CDH9, CDK10, CDK5, CDK5RAP1, CDK5RAP2, CDKL5, CDR2, CDT1, CEACAM18, CELA2B, CELSR3, CENPE, CENPF, CENPH, CENPI, CENPM, CENPO, CEP120, CEP192, CERCAM, CFDP1, CFH, CHAT, CHD4, CHD8, CHDH, CHFR, CHI3L1, CHI3L2, CHID1, CHM, CHMP4C, CHRDL2, CHRM4, CHRNB3, CHRND, CHST12, CIAO2A, CIB3, CIMAP1B, CIMAP1C, CIP2A, CISH, CIT, CKAP5, CLASP1, CLC, CLCN1, CLCN5, CLDN16, CLEC10A, CLEC11A, CLEC4C, CLIC5, CLINT1, CLIP1, CLIP2, CLK3, CLMN, CLPB, CLPP, CLU, CMBL, CMKLR1, CMTM4, CMTM7, CNKSR3, CNOT1, CNOT4, CNR1, CNTN5, CNTNAP2, COASY, COG1, COG5, COL14A1, COL22A1, COL27A1, COL28A1, COL4A5, COL4A6, COL5A3, COL6A2, COL7A1, COLEC11, COMT, COPS7A, COQ10B, CORO2A, CPAMD8, CPAP, CPNE5, CPT1A, CPVL, CR1, CRACD, CRAT, CRB1, CREB3L4, CRISPLD2, CRP, CRTC1, CRYBA4, CRYBG3, CRYM, CRYZ, CSE1L, CSF1, CSF1R, CSF2RA, CSMD2, CSNK1G1, CST1, CST7, CTDP1, CTR9, CTRB2, CTSE, CTTN, CTTNBP2, CWC22, CYC1, CYFIP1, CYP20A1, CYP24A1, CYP27A1, CYP2C19, CYP2J2, CYP2S1, CYP4B1, CYP4X1, DAB2IP, DAG1, DAGLB, DAPK1, DBF4B, DBNDD1, DBR1, DCAF8L1, DCDC1, DCLK3, DCPS, DCTN3, DCX, DDB1, DDO, DDX42, DDX60L, DEDD2, DEFB119, DEFB132, DENND11, DENND1C, DENND2B, DENND4B, DENND4C, DEPDC1, DEPDC1B, DEPDC5, DFFA, DGCR6, DGKB, DGKQ, DHCR7, DHFR, DHH, DHRS12, DHRS2, DHRS3, DHRS9, DHRSX, DHTKD1, DHX30, DHX34, DHX37, DHX40, DIAPH2, DIAPH3, DICER1, DIDO1, DIP2A, DIP2B, DIP2C, DISC1, DISP2, DLK2, DLX4, DLX5, DMBT1, DMD, DMRT2, DMRTA2, DNAH14, DNAI4, DNAI7, DNAJB12, DNAJB5, DNAJC3, DNAJC6, DNMT3B, DNPEP, DNTTIP2, DOCK6, DOHH, DONSON, DOP1B, DPF3, DPP7, DPP9, DPPA4, DPYD, DRC11, DSC2, DSC3, DSE, DSG3, DST, DTNA, DUOX1, DUSP22, DUSP5, DUSP8, DUT, DYSF, E2F1, EARS2, EBP, ECM1, ECT2L, EDEM2, EEFSEC, EFEMP1, EFR3A, EGLN1, EHD1, EHD2, EHMT1, EIF2AK4, EIF5, EIF6, ELAPOR1, ELFN1, ELMOD3, ELOVL6, EML5, EMX1, ENOX2, ENPP1, ENSA, ENTR1, EPB41L1, EPC2, EPCAM, EPHA10, EPHA3, EPHA6, EPHA7, EPHX2, EPM2A, EPN2, EPN3, EPS15L1, EPS8L1, ERBB2, ERBB4, ERCC3, ERI1, ERRFI1, ESPNL, ESR1, ESRRG, ESS2, ETNK1, ETV3L, ETV5, ETV6, EVL, EXD1, EXO1, EXOSC10, EXPH5, EXT1, EXTL1, EYA2, F10, F13A1, F2, F2RL1, F2RL3, F7, F8, F9, FAAH2, FABP6, FAF1, FAM110B, FAM114A2, FAM124A, FAM163A, FAM168B, FAM171A1, FAM20C, FAM47A, FANCB, FANCG, FANCM, FARP1, FAS, FASN, FAT2, FAT4, FBLN1, FBN2, FBXL20, FBXL4, FBXO11, FBXO3, FBXO33, FBXO38, FBXW12, FBXW5, FCF1, FCN1, FCRL2, FDX1, FECH, FGA, FGD2, FGF12, FGF2, FHL2, FHOD3, FIBIN, FLAD1, FLT3, FLT4, FLYWCH2, FN1, FNDC3A, FNDC7, FOS, FOXA1, FOXA2, FOXC1, FOXE3, FOXI1, FOXN3, FOXP1, FOXP4, FOXQ1, FOXRED1, FOXRED2, FPGS, FREM2, FRK, FRMD5, FRMD6, FRMPD2, FRYL, FSD1, FSD2, FSHB, FSTL1, FSTL4, FUT2, FUT6, FXN, FXR1, FXYD5, FYCO1, FZD7, G3BP2, G6PD, GABRA2, GABRA4, GABRB3, GAK, GALM, GALNTL6, GALR3, GAN, GAR1, GART, GAS2L1, GAS2L3, GATA4, GBF1, GCK, GCNT2, GCSH, GDAP2, GDPD5, GEMIN6, GFM2, GFRAL, GGA1, GGCT, GHSR, GIMAP4, GIMAP6, GJB1, GJC1, GJD3, GLB1, GLDC, GLI2, GLIS3, GLP1R, GLP2R, GLRA2, GLT8D1, GLTPD2, GLYAT, GM2A, GMEB2, GMIP, GNA14, GNAL, GNB1, GNB1L, GNLY, GNPAT, GOLGA5, GOLM1, GORASP1, GPHN, GPM6A, GPNMB, GPR157, GPR162, GPR174, GPR20, GPSM1, GRAMD1C, GRB7, GREB1, GRIA2, GRID2, GRIK2, GRIN2A, GRIN2D, GRK7, GRM4, GRM7, GRM8, GRN, GRWD1, GTF2H3, GTF3C1, GTF3C2, GTF3C5, GTPBP6, GUCA1C, H1-2, H1-3, H1-5, H3-3B, H4C16, H4C4, H4C6, H4C7, HACL2, HADHB, HAGH, HAO2, HAS1, HAS3, HBG2, HCRTR2, HDAC11, HDAC2, HDAC5, HDAC8, HDAC9, HEBP2, HECTD2, HEPH, HERPUD1, HFM1, HGFAC, HHIP, HIF3A, HIRA, HK2, HMGA1, HMGA2, HMGCLL1, HMGXB4, HMOX1, HNF4A, HNRNPA0, HOPX, HPCAL1, HPS5, HPS6, HPSE, HPSE2, HRCT1, HRG, HS3ST2, HS3ST4, HSH2D, HTR3A, HTR7, HTT, HUWE1, HYAL3, HYAL4, IDO2, IER5, IFFO1, IFIT5, IFRD2, IFT54, IFT70B, IFT81, IGF1, IGF2R, IGSF1, IGSF10, IGSF3, IL12RB1, IL15, IL1R2, IL20RA, IL20RB, IL22RA1, IL22RA2, IL3, IL32, IL6R, IL7, ILDR2, ILF3, IMPDH1, ING3, INO80, INPP5E, INSIG1, INSM1, INTS1, INTS10, IP6K2, IP6K3, IPO5, IQGAP1, IQSEC3, IRAK1BP1, IRAK2, IRAK3, IREB2, IRGC, IRS2, IRX2, ISG20L2, ITGA2B, ITGA5, ITGA6, ITGAL, ITGAV, ITGAX, ITGB5, ITIH1, ITIH5, ITM2A, ITM2B, ITPRIPL1, JAKMIP3, JDP2, JUP, KALRN, KANK1, KANK2, KATNAL2, KBTBD3, KBTBD7, KCMF1, KCNA7, KCNC2, KCNC3, KCND3, KCNG4, KCNH1, KCNH2, KCNH5, KCNH6, KCNJ10, KCNJ15, KCNJ2, KCNK6, KCNN4, KCNQ4, KCNT1, KCTD1, KDM5A, KDM6B, KHK, KIAA0232, KIAA0319L, KIAA0513, KIDINS220, KIF1A, KIF20B, KIF21B, KIF25, KIF3C, KIF5A, KIFC3, KLB, KLC2, KLF1, KLF11, KLF12, KLHDC2, KLHL10, KLHL8, KLK13, KLK14, KLK2, KLKB1, KNDC1, KPNA5, KRCC1, KRT16, KRT20, KRT27, KRT3, KRT71, KRT72, KRT78, KRT83, KRTAP13-4, KRTAP21-1, KRTAP23-1, KRTAP4-4, L3MBTL2, L3MBTL4, LAD1, LAMA1, LAMA3, LAMC2, LAMP2, LARP1, LARP1B, LARP6, LARS2, LATS1, LCE2A, LCE3C, LCMT2, LCN12, LEMD2, LEPR, LFNG, LIFR, LILRB4, LIMK2, LINGO3, LIPG, LIPI, LLGL2, LMBR1L, LMF2, LMNA, LMO1, LMTK1, LMTK2, LNPEP, LONP1, LONRF1, LPA, LPAR4, LPGAT1, LPIN2, LRBA, LRCH1, LRCH2, LRP5, LRRC37B, LRRC4B, LRRFIP2, LRRK1, LRSAM1, LSM11, LSP1, LTBP3, LTBP4, LTF, LTO1, LYN, LYPLA1, LYRM7, LYSMD4, LYST, LZTS1, MACF1, MADD, MAF, MAFF, MAGEA4, MAGEC1, MAGEE2, MAGI2, MAML3, MAMLD1, MANEA, MAP1A, MAP3K2, MAP3K4, MAP3K5, MAP3K7, MAP4, MAP7D1, MAPK3, MAPKAP1, MAPKAPK2, MARCO, MARK3, MARVELD3, MASP1, MASP2, MAST2, MATN4, MB, MBD2, MBL2, MBLAC2, MBP, MBTPS1, MCF2L, MCHR1, MCM10, MCM4, MCM8, MDM4, MDN1, ME3, MEA1, MEF2A, MEGF8, MEGF9, METTL2B, MEX3D, MFN1, MFSD2B, MFSD8, MGAT3, MGAT5, MIA2, MIB2, MIER1, MINDY1, MINDY2, MINK1, MKNK2, MKRN2, MLH3, MLLT10, MLXIPL, MMAB, MME, MMP15, MMP16, MMP19, MMP20, MMUT, MNX1, MOCS2, MOGAT3, MPEG1, MPST, MPZL1, MRC2, MRGPRD, MRI1, MRPL42, MRPL52, MS4A14, MSL2, MSL3, MSX2, MT1E, MT1G, MTFR1, MTMR11, MTMR14, MTR, MTRF1L, MTUS1, MTX2, MUC1, MUC13, MUC16, MUC17, MUC7, MUS81, MUTYH, MVK, MYBPC2, MYC, MYH9, MYLIP, MYLK, MYO1D, MYO1H, MYO5A, MYO7A, MYOM1, MYPN, MYT1, MYT1L, N4BP2, NAALADL2, NAB2, NAF1, NAGS, NANOS1, NANP, NARS1, NAT10, NCALD, NCBP1, NCF4, NCKAP1L, NCKAP5, NCKIPSD, NCOA3, NCOA5, NDRG4, NDUFA8, NDUFB1, NDUFS3, NDUFV3, NEK10, NEK3, NEK7, NELL2, NEXMIF, NF2, NFAT5, NFE2L3, NFKBIZ, NHSL2, NIN, NIPA2, NIPBL, NIT1, NKX2-6, NLGN4X, NLRP13, NME7, NMUR1, NMUR2, NNT, NOL3, NOL9, NOP2, NOTCH2, NPAS1, NPAS3, NPBWR2, NPC2, NPTXR, NPY5R, NR1I2, NR2C1, NRCAM, NRXN2, NRXN3, NSD1, NSFL1C, NSL1, NSMAF, NSUN2, NSUN7, NT5DC4, NTM, NTRK1, NTRK2, NTSR2, NUAK1, NUBPL, NUDCD1, NUDT12, NUDT6, NUMB, NUP133, NUP153, NUP155, NUP205, NUP88, NUP98, NUS1, NWD1, NXF3, OASL, ODAD1, ODF1, OGDH, OGFR, OLA1, OLFML3, ONECUT2, OPA1, OPALIN, OPN3, OPRM1, OR10A7, OR10G4, OR10H2, OR10J5, OR10S1, OR10W1, OR11H4, OR13C2, OR13C9, OR1I1, OR1N1, OR1S2, OR2A12, OR2A14, OR2T11, OR4C11, OR4C6, OR4D10, OR4F6, OR4K17, OR4K2, OR4K5, OR56A4, OR5B12, OR5B3, OR6B3, OR6C1, OR6C3, OR6K2, OR6N1, OR6S1, OR8H2, OR8J1, OR8K1, OR8U1, OR8U3, OSBPL1A, OSBPL3, OSBPL8, OSTC, OTOF, OTP, OVGP1, OXER1, P2RX2, P2RY2, PABPC4L, PACS2, PAG1, PAK3, PAK4, PAN2, PANK3, PAPSS2, PARM1, PARN, PARP10, PARP9, PARS2, PAX3, PCBP4, PCDH11X, PCDH18, PCDH20, PCDHB10, PCDHB13, PCDHB2, PCDHB5, PCDHB6, PCGF6, PCLO, PCM1, PCOLCE2, PCSK6, PCSK7, PCTP, PDCD7, PDE10A, PDE2A, PDE3B, PDE4D, PDE4DIP, PDE5A, PDE9A, PDGFA, PDIA3, PDIA4, PDK1, PDK4, PDLIM1, PDPN, PDZRN4, PECR, PEG10, PEMT, PEX13, PEX16, PFDN6, PFKM, PGBD5, PGC, PGK2, PGLS, PGM2L1, PGR, PHACTR3, PHAX, PHETA1, PHETA2, PHEX, PHF11, PHF20L1, PHF21B, PHLPP1, PHLPP2, PI4K2B, PIF1, PIGV, PIK3CB, PIK3CD, PIKFYVE, PIN4, PIPOX, PITPNM1, PITRM1, PITX2, PIWIL3, PKD2, PKD2L1, PKDREJ, PKN1, PKNOX2, PKP3, PLA2G3, PLA2G4A, PLA2G6, PLAA, PLCD1, PLCD3, PLD1, PLEK, PLEKHA1, PLEKHA5, PLEKHA7, PLEKHA8, PLEKHF1, PLEKHG2, PLEKHG4B, PLEKHG5, PLEKHH2, PLEKHH3, PLEKHN1, PLVAP, PLXNA2, PLXNC1, PM20D1, PML, PMPCA, PNN, PODNL1, POFUT1, POLE, POLR2A, POLR3A, POLR3GL, POU2F1, POU2F3, PPCS, PPFIA3, PPIG, PPIL6, PPL, PPM1A, PPM1B, PPM1D, PPM1G, PPM1K, PPP1R12C, PPP1R1C, PPP2CB, PPP2R3A, PPP2R5B, PPT1, PRB3, PRB4, PRCP, PRDM1, PRDM15, PRDM9, PRELP, PREP, PRICKLE3, PRKDC, PRKX, PRMT7, PRPF3, PRPF38B, PRPSAP1, PRR22, PRR23A, PRSS36, PRTG, PRTN3, PRUNE2, PSAP, PSD3, PSMB11, PSMC3IP, PSMD10, PSMD3, PSMD5, PSME4, PTCH2, PTGFR, PTK2, PTPDC1, PTPN23, PTPN6, PTPRR, PTTG1IP, PUS1, PUS7L, PWWP2B, PWWP3B, PYDC2, PYHIN1, QRFP, QRSL1, QSOX2, RAB11B, RAB11FIP4, RAB19, RAB27A, RAB7A, RALGAPA1, RALGDS, RANBP17, RANBP2, RANBP6, RAPGEF1, RAPGEF2, RARA, RARB, RASA1, RASAL2, RASGRP1, RASGRP4, RASSF1, RB1CC1, RBBP8, RBM19, RBM23, RBM28, RBM38, RBM39, RBM47, RBM6, RC3H2, RCBTB1, RCBTB2, RCL1, RDH14, REC8, RECQL5, REEP1, REG1B, REG3G, RELL1, REM2, REPS2, RERE, RESP18, REST, RETNLB, RETREG2, RFNG, RGMB, RGN, RGR, RGS12, RGS2, RGS21, RHOB, RHOBTB1, RHOJ, RIF1, RIN3, RIOK1, RIPOR2, RMND5B, RNASEH2B, RND1, RNF111, RNF112, RNF114, RNF167, RNF17, RNF7, ROBO1, ROBO2, ROCK2, ROR1, RORC, RPAP2, RPE65, RPGRIP1L, RPL13, RPP30, RPS6KA2, RPS6KA5, RPS6KA6, RPTN, RRAGB, RRBP1, RREB1, RRP1, RRP1B, RRP9, RSF1, RSL24D1, RSPO4, RSRC1, RTKN, RTN1, RUNX1, RUNX1T1, RWDD2B, RXFP2, RXYLT1, RYR1, RYR2, S100PBP, S1PR3, SACK1D, SACK1F, SACS, SAMD4B, SAMD8, SAMSN1, SASH1, SATB2, SAXO6, SBF1, SBK1, SCAP, SCARA3, SCARB2, SCARF1, SCEL, SCFD1, SCMH1, SCML4, SCN2A, SCN2B, SCN4A, SCN7A, SCNN1A, SCNN1G, SCO1, SDCBP2, SDS, SDSL, SEC14L5, SEC23B, SEC24A, SEC24B, SEC31B, SECISBP2L, SELPLG, SEMA4B, SEMA4C, SEMA5B, SEMG1, SERINC2, SERINC3, SERPINA1, SERPINA6, SERPINB7, SERPINE1, SERTAD1, SETD1B, SETD7, SEZ6L2, SFPQ, SFXN3, SGCD, SGK2, SGSM2, SGSM3, SH2D5, SH3BP2, SH3BP5, SH3BP5L, SH3PXD2B, SH3TC2, SHC4, SHKBP1, SHROOM2, SI, SIAE, SIGLEC10, SIL1, SIM1, SIPA1, SIRPG, SIVA1, SLAMF1, SLAMF7, SLAMF8, SLBP, SLC10A2, SLC10A3, SLC11A2, SLC12A2, SLC12A8, SLC12A9, SLC13A3, SLC15A3, SLC15A4, SLC16A14, SLC16A4, SLC16A5, SLC16A8, SLC17A4, SLC17A7, SLC19A3, SLC1A6, SLC22A1, SLC22A12, SLC22A6, SLC22A9, SLC24A1, SLC24A4, SLC25A30, SLC25A31, SLC25A35, SLC25A37, SLC25A39, SLC27A6, SLC29A1, SLC2A8, SLC30A9, SLC35E4, SLC35F2, SLC36A1, SLC36A2, SLC36A3, SLC36A4, SLC38A9, SLC39A14, SLC39A6, SLC3A2, SLC41A3, SLC43A1, SLC44A4, SLC44A5, SLC45A3, SLC49A3, SLC4A4, SLC5A1, SLC5A12, SLC6A15, SLC6A20, SLC7A1, SLC7A11, SLC7A13, SLC7A2, SLC9A4, SLCO4A1, SLFN13, SLMAP, SMARCAD1, SMC1B, SMC2, SMC3, SMOC1, SMTN, SMYD4, SND1, SNED1, SNPH, SNRNP48, SNX13, SNX18, SNX31, SNX33, SOCS3, SOHLH2, SORBS3, SORCS1, SORCS3, SOS2, SOX30, SP3, SP6, SPAG16, SPAG17, SPAG6, SPANXN2, SPART, SPAST, SPATS2, SPI1, SPIC, SPRED3, SPRN, SPRR4, SPRY2, SPRY3, SPTBN5, SRA1, SRC, SREBF1, SREBF2, SRFBP1, SRGAP3, SSH1, SSR3, SSTR3, SSU72, ST6GALNAC1, ST6GALNAC2, STAB1, STARD6, STAT1, STAT3, STAT5B, STEAP3, STIL, STK33, STRA6, STS, STX17, STX5, STXBP5L, STYK1, SULF2, SULT1A1, SULT1A2, SULT2B1, SV2A, SYNJ1, SYNJ2, SYNPO2L, SYT13, SYTL2, SYTL3, SYVN1, TACC2, TAF4B, TAF5, TAF5L, TAF7, TAFA4, TAOK2, TAPT1, TARDBP, TARS3, TBC1D1, TBC1D13, TBC1D22A, TBC1D4, TBC1D5, TBKBP1, TBL2, TBX4, TBX6, TCAP, TCERG1, TCF7L2, TCIRG1, TCOF1, TCP10L, TCP11, TDP1, TDRD1, TECPR2, TECTA, TEKT2, TENT4B, TERT, TF, TFB2M, TFCP2, TFIP11, TGFB1, TGIF1, TGM2, TGM6, THAP7, THRA, THRB, THSD1, THSD4, THSD7B, TICAM1, TIMM44, TIPARP, TJP2, TKTL2, TLL2, TLN1, TLR10, TLR8, TLX2, TM2D2, TM4SF4, TMBIM6, TMCC2, TMCO5A, TMEM101, TMEM125, TMEM131L, TMEM132A, TMEM132E, TMEM139, TMEM150A, TMEM175, TMEM177, TMEM26, TMEM59L, TMEM63C, TMPRSS12, TMPRSS3, TMPRSS9, TMTC1, TMTC4, TMX1, TMX4, TNFRSF13B, TNFRSF19, TNFRSF1B, TNFSF14, TNIK, TNK2, TNNI3K, TNRC6B, TNS1, TOGARAM2, TOM1, TOM1L2, TOP3A, TOR1AIP2, TOR3A, TOX2, TP53BP1, TPP2, TPST2, TRAK2, TRAPPC10, TRAPPC3, TRAPPC9, TRDMT1, TRERF1, TREX1, TRIB2, TRIM4, TRIM62, TRIM63, TRIM68, TRIM71, TRIM9, TRMT2B, TRMT6, TRMU, TRPM4, TRPM6, TRPV4, TRRAP, TSC1, TSHR, TSNARE1, TSPAN32, TSPYL2, TSPYL5, TTC16, TTC27, TTC3, TTC7B, TTLL2, TTYH1, TTYH2, TUB, TUT4, TXNDC2, TXNL1, TXNRD2, TYRO3, TYSND1, UBE2J2, UBE2L6, UBE2O, UBE2T, UBL7, UBN2, UBR5, UBXN10, UGT2B10, UGT3A1, UGT3A2, UHRF2, ULBP1, UNC13B, UNC13C, UNC45A, UNKL, UPF1, UROC1, USH1C, USP11, USP36, USP38, USP39, USP42, USP44, USP46, USP47, USP48, USP6, USP6NL, USP8, USP9X, VEGFA, VEZF1, VGF, VPS13A, VPS13B, VPS13D, VPS16, VPS18, VPS26A, VRK3, VSX1, VWA1, VWCE, WBP4, WDFY3, WDHD1, WDR24, WDR25, WDR35, WDR37, WDR41, WDR43, WDR87, WDR89, WDR90, WDR91, WNK1, WNT9A, WNT9B, WRNIP1, WT1, WWP1, WWTR1, XCR1, XIRP1, XKR6, XKR7, XPO4, XPOT, XRCC5, YJU2, YRDC, ZBED5, ZBTB17, ZBTB25, ZBTB38, ZBTB39, ZBTB42, ZBTB45, ZBTB47, ZBTB5, ZC3H12A, ZCCHC7, ZDHHC15, ZDHHC18, ZDHHC20, ZDHHC6, ZDHHC8, ZFP3, ZFP37, ZFP64, ZFP90, ZFR2, ZFYVE1, ZFYVE26, ZFYVE9, ZIC3, ZMYND15, ZNF114, ZNF14, ZNF142, ZNF157, ZNF189, ZNF212, ZNF215, ZNF267, ZNF275, ZNF280D, ZNF320, ZNF324, ZNF335, ZNF346, ZNF385C, ZNF407, ZNF418, ZNF43, ZNF431, ZNF451, ZNF471, ZNF490, ZNF517, ZNF521, ZNF526, ZNF527, ZNF529, ZNF536, ZNF568, ZNF572, ZNF586, ZNF599, ZNF609, ZNF616, ZNF652, ZNF667, ZNF669, ZNF670, ZNF684, ZNF688, ZNF703, ZNF708, ZNF711, ZNF76, ZNF765, ZNF768, ZNF776, ZNF786, ZNF793, ZNF800, ZNF81, ZNF843, ZNFX1, ZNRF3, ZNRF4, ZP3, ZPBP2, ZSWIM3, ZW10, ZWINT, ZXDA
Column: mmc6.xlsx-rare-Ensemble_geneID
Caption: 3,879 genes (Table S3) identified with the extrinsic and intrinsic PEER factors (Figure 5A; **Table S6**)  Table S6. SNV Analysis of Cell Lines, Related to Figure 5

Genes (841): A2ML1, A4GALT, AARS1, AASS, ABAT, ABCA1, ABCA8, ABCB8, ABCC2, ABCC4, ABCC6, ABCD4, ABCG4, ABHD13, ABHD6, ABL1, ACADVL, ACE2, ACLY, ACSS2, ACTL6B, ACTL7A, ACTN1, ADAD2, ADAMTS2, ADAMTSL1, ADAMTSL4, ADK, ADRA2B, AFG2B, AFMID, AGL, AGXT, AHNAK, AIRE, AK7, AKAP11, ALKBH8, ALOX15, ALOXE3, ALPL, AMPD3, ANK1, ANK2, ANK3, ANKLE1, ANKLE2, ANKRD12, ANKRD44, ANKS1B, AP2A2, AP4M1, AQR, AR, ARAP3, ARFGAP1, ARHGAP10, ARHGAP21, ARHGEF18, ARHGEF7, ARID2, ARSB, ARSF, ARSH, ARSK, ASB2, ASPM, ASPSCR1, ATM, ATMIN, ATP10B, ATP1A4, ATP1B1, ATP2A3, ATP2B3, ATP7B, B3GAT3, B4GALT6, BABAM2, BAG3, BAIAP3, BAMBI, BARD1, BCR, BDH1, BIRC6, BMP1, BRCA1, BRD10, BRF1, BRPF3, BTN2A2, BTN3A3, C1QTNF1, C1QTNF2, C1RL, C1S, C2CD4A, CA2, CACNA1A, CACNA1B, CACNA1C, CACNG3, CADPS, CASC3, CATSPER1, CBS, CCDC61, CCDC85B, CCDC87, CCN4, CCR3, CCS, CD14, CD1E, CD207, CD74, CDAN1, CDC73, CDH1, CDH9, CDK5RAP1, CDKL5, CDT1, CELSR3, CENPE, CENPI, CEP120, CERCAM, CHAT, CHD4, CHD8, CHDH, CHM, CHN2, CHRNB3, CHRND, CIT, CLASP1, CLCN1, CLCN5, CLIC5, CLIP2, CLMN, CLPB, CLPP, CMBL, CMKLR1, CNTN5, CNTNAP2, COL14A1, COL22A1, COL27A1, COL28A1, COL4A5, COL4A6, COL5A3, COL6A2, COL7A1, CORO2A, CPAMD8, CPAP, CPT1A, CPVL, CR1, CRAT, CRB1, CRISPLD2, CRTC1, CRYBA4, CRYBG3, CRYM, CSF1R, CTAGE1, CTDP1, CTSE, CTTNBP2, CYP20A1, CYP24A1, CYP2C19, CYP2J2, CYP2S1, DAB2IP, DAG1, DAGLB, DAPK1, DBNDD1, DBR1, DCAF8L1, DCDC1, DCTN3, DDO, DDX42, DENND11, DENND4C, DFFA, DGKB, DGKQ, DHCR7, DHFR, DHH, DHRS2, DHRS3, DHRS9, DHTKD1, DHX37, DHX40, DIAPH3, DIP2A, DIP2B, DISC1, DISP2, DLK2, DLX4, DLX5, DMBT1, DMD, DNAH10, DNAH14, DNAJB5, DNAJC3, DNMT3B, DOCK6, DOHH, DONSON, DPF3, DPP7, DPYD, DRC11, DSC2, DSC3, DSG3, DST, DTX2, DUOX1, DUSP5, DUT, DYSF, E2F2, ECM1, ECT2L, EDEM2, EFR3A, EHD1, EHD2, EHMT2, EIF5, EIF6, EMX1, ENOX2, ENPP1, EPHA7, EPM2A, EPN3, ERBB2, ERBB4, ERC1, ERCC3, ESPNL, ESR1, EVL, EXOSC10, EXPH5, EXT1, EXTL1, EYA2, F10, F13A1, F2RL1, F2RL3, F8, FAM124A, FAM163A, FAM20C, FANCM, FARP1, FAT2, FAT4, FBN2, FBXO27, FBXW5, FCF1, FCN1, FECH, FGA, FGD2, FIBIN, FLAD1, FLT4, FLYWCH2, FN1, FOS, FOXA2, FOXE3, FOXI1, FOXO6, FOXP1, FOXP4, FOXRED2, FPGS, FREM2, FRMD6, FRMPD2, FSHB, FSTL4, FUT2, FXN, G3BP2, G6PD, GABRA4, GALR3, GART, GATA4, GCK, GCSH, GDAP2, GFM2, GGCT, GJD3, GLB1, GLDC, GLIS3, GLP1R, GLRA2, GLTPD2, GM2A, GNA14, GNAL, GOLGA5, GPM6A, GPR157, GPSM1, GRB7, GREB1, GRID2, GRIK2, GRIN2D, GRK7, GRM4, GRM7, GRM8, GRN, GTF2H3, GTF3C5, GUCA1C, H1-2, HACL2, HADHB, HAGH, HAS1, HBG2, HDAC9, HEPH, HERPUD1, HFM1, HIRA, HK2, HMBS, HMGCLL1, HNF4A, HNRNPA0, HOPX, HPCAL1, HTR3A, HUWE1, HYAL4, HYDIN, IDO2, IFFO1, IFT81, IGF1, IGF2R, IGSF10, IGSF3, IL12RB1, IL15, IL20RA, IL20RB, INPP5E, INTS1, IREB2, ITGA2B, ITGA5, ITGA6, ITGAL, ITGAV, ITGAX, ITGB5, ITM2A, KANK1, KCMF1, KCNC2, KCNC3, KCND3, KCNG4, KCNH1, KCNH2, KCNH5, KCNH6, KCNJ15, KCNJ2, KCNN4, KCNQ1, KCNQ4, KCNT1, KDM5A, KHK, KIAA0232, KIAA0319L, KIF1A, KIF20B, KIF21B, KIF25, KIF5A, KIFC3, KLB, KLHDC2, KLHL10, KLK14, KRT16, KRT20, KRT27, KRT3, KRT71, KRT72, KRT78, KRT83, L3MBTL4, LAMA1, LAMA3, LAMC2, LARP1B, LCN12, LEMD2, LEPR, LIPG, LIPI, LMNA, LMTK1, LPA, LPGAT1, LPIN2, LRBA, LRCH1, LRP5, LRRC37B, LRRFIP2, LRRK1, LRSAM1, LTBP3, LTBP4, LYST, MACF1, MAF, MANEA, MAP3K2, MAP4, MAP4K1, MARK3, MASP2, MAST2, MATN4, MBD2, MBP, MCF2L, ME3, MEGF8, METRNL, MFN1, MFSD2B, MFSD8, MGAT3, MGAT5, MIA2, MIB2, MINK1, MLH3, MMAB, MMUT, MPST, MRI1, MRPL42, MSL2, MSX2, MTMR11, MTMR14, MTR, MTX2, MUC17, MUC6, MYBPC2, MYC, MYH9, MYLK, MYO16, MYO1D, MYO1H, MYO7A, MYOM2, MYPN, MYT1, MYT1L, NAGS, NAIP, NARS1, NAT10, NDRG4, NDUFS1, NELL2, NF2, NIT1, NKX2-6, NLRP13, NLRP7, NME7, NMUR1, NMUR2, NOTCH2, NR2C1, NSD1, NSL1, NSMAF, NTRK1, NUAK1, NUBPL, NUDCD1, NUP98, NWD1, NXF3, OASL, OGFR, OPALIN, OPN3, OR10H2, OR10J5, OR13C2, OR1S2, OR4C11, OR56A4, OR5B3, OR8K1, OSBPL8, OSTC, OTOF, PAG1, PAK3, PANK3, PAPSS2, PARS2, PAX3, PCDH18, PCDH20, PCDHB13, PCDHB5, PCDHB6, PCLO, PCSK6, PDE10A, PDE4D, PDE9A, PDK1, PDZRN4, PFKM, PGC, PGK2, PGM2L1, PGR, PHETA2, PI4K2B, PIF1, PIGV, PITPNM1, PITRM1, PKD2, PKD2L1, PKNOX2, PKP3, PLA2G6, PLD1, PLEKHF1, PLEKHG2, PLEKHG4B, PLEKHG5, PLEKHH2, PLEKHH3, PLVAP, PNN, POLR3A, POU2F1, PPL, PPP1R12C, PPP2R3A, PPP2R5B, PRCP, PRDM9, PREP, PRICKLE3, PRKDC, PRMT7, PRPF3, PRR23A, PRTG, PRUNE2, PSAP, PSMC3IP, PSMD10, PSMD3, PTGFR, PTPN6, PUS7L, QRSL1, RAB11FIP4, RAB7A, RALGAPA1, RANBP17, RASGRP4, RBM19, RCBTB2, RCL1, REEP1, REM2, RESP18, RFNG, RGMB, RGS12, RIF1, RIN3, RMND5B, RNASEH2B, RND1, RNF114, ROR1, RORC, RPE65, RPGRIP1L, RPS6KA2, RPS6KA5, RRP1B, RSL24D1, RSRC1, RTKN, RUNX1, RYR1, RYR2, S100PBP, S1PR3, SACS, SAMD4B, SAMSN1, SARS2, SATB2, SBF1, SCAP, SCARA3, SCARB2, SCEL, SCFD1, SCML4, SCN2A, SCN2B, SCN4A, SCN7A, SCRIB, SDCBP2, SDS, SEC23B, SEC24A, SECISBP2L, SERINC2, SERPINA1, SERPINA10, SERPINA6, SERPINB7, SETD1B, SGCD, SGSM2, SGSM3, SH2D5, SH3BP2, SH3BP5, SH3BP5L, SH3PXD2B, SH3TC2, SI, SIAE, SIGLEC10, SIM1, SIVA1, SLAMF1, SLBP, SLC12A2, SLC12A9, SLC16A14, SLC16A5, SLC19A3, SLC22A1, SLC22A12, SLC25A30, SLC25A35, SLC25A37, SLC25A39, SLC27A3, SLC29A1, SLC2A8, SLC30A9, SLC3A2, SLC44A4, SLC4A4, SLC5A1, SLC5A12, SLC6A15, SLC7A1, SLC7A11, SLC7A2, SLC9A4, SLCO4A1, SLFN13, SLMAP, SMARCAD1, SMC2, SMTN, SNED1, SOCS3, SORCS1, SOX30, SPAG6, SPART, SPATS2, SPIC, SPRY2, SPTBN5, SSR3, SSTR3, SSU72, ST6GALNAC1, STAB1, STARD6, STAT5B, STEAP3, STIL, STRA6, STS, STXBP5L, STYK1, SULF2, SURF4, SYNJ2, SYTL2, SYTL3, TAF5L, TAFA4, TARDBP, TARS3, TCF7L2, TCIRG1, TDP1, TECTA, TERT, TF, TFIP11, TGFB1, TGM6, THAP7, THRA, THSD4, TICAM1, TIMM44, TLL2, TLN1, TLX2, TMBIM6, TMC4, TMEM101, TMEM131L, TMPRSS9, TMTC4, TNFRSF13B, TNFSF14, TNIK, TNS1, TPP2, TPST2, TRAPPC10, TRAPPC3, TRDMT1, TREX1, TRIM68, TRIM71, TRIM9, TRMT2B, TRPM4, TRPM6, TRPV4, TRRAP, TSC1, TSEN34, TSPYL5, TXNRD2, UBE2L6, UBE2O, UBE2T, UBXN10, UGT2B10, UGT3A1, UHRF2, UNC13B, UNC13C, UPF1, UROC1, USP38, USP39, USP47, VPS13A, VPS18, VSX1, VWA1, WBP4, WDFY3, WDHD1, WDR37, WDR87, WDR89, WDR90, WNK1, WNT9A, WNT9B, WRNIP1, WWP1, XRCC5, YRDC, ZBTB25, ZDHHC8, ZFP37, ZNF521, ZNF652, ZNF670, ZNF708, ZNF765, ZNFX1, ZNRF3, ZXDA
Column: mmc6.xlsx-deleterious-ILMN_Gene
Caption: 3,879 genes (Table S3) identified with the extrinsic and intrinsic PEER factors (Figure 5A; **Table S6**)  Table S6. SNV Analysis of Cell Lines, Related to Figure 5

Genes (810): A2ML1, A4GALT, AARS1, AASS, ABAT, ABCA1, ABCA8, ABCB8, ABCC2, ABCC4, ABCD4, ABCG4, ABHD13, ABHD6, ABL1, ACADVL, ACE2, ACLY, ACSS2, ACTL6B, ACTL7A, ACTN1, ADAD2, ADAMTS2, ADAMTSL1, ADAMTSL4, ADK, ADRA2B, AFG2B, AFMID, AGL, AGXT, AHNAK, AIRE, AK7, AKAP11, ALKBH8, ALOX15, ALOXE3, ALPL, AMPD3, ANK1, ANK2, ANK3, ANKLE1, ANKLE2, ANKRD12, ANKRD44, ANKS1B, AP4M1, AQR, AR, ARAP3, ARFGAP1, ARHGAP10, ARHGAP21, ARHGEF18, ARHGEF7, ARID2, ARSB, ARSF, ARSH, ARSK, ASPM, ASPSCR1, ATM, ATMIN, ATP10B, ATP1A4, ATP1B1, ATP2A3, ATP2B3, ATP7B, B3GAT3, B4GALT6, BABAM2, BAG3, BAIAP3, BAMBI, BARD1, BCR, BIRC6, BMP1, BRCA1, BRD10, BRF1, BRPF3, BTN2A2, BTN3A3, C1QTNF1, C1QTNF2, C1RL, C1S, C2CD4A, CA2, CACNA1A, CACNA1B, CACNA1C, CACNG3, CADPS, CASC3, CATSPER1, CBS, CCDC61, CCDC85B, CCDC87, CCN4, CCR3, CCS, CD14, CD1E, CD207, CD74, CDAN1, CDC73, CDH1, CDH9, CDK5RAP1, CDKL5, CDT1, CELSR3, CENPE, CENPI, CEP120, CERCAM, CHAT, CHD4, CHD8, CHDH, CHM, CHRNB3, CHRND, CIT, CLASP1, CLCN1, CLCN5, CLIC5, CLIP2, CLMN, CLPB, CLPP, CMBL, CMKLR1, CNTN5, CNTNAP2, COL14A1, COL22A1, COL27A1, COL28A1, COL4A5, COL4A6, COL5A3, COL6A2, COL7A1, CORO2A, CPAMD8, CPAP, CPT1A, CPVL, CR1, CRAT, CRB1, CRISPLD2, CRTC1, CRYBA4, CRYBG3, CRYM, CSF1R, CTDP1, CTSE, CTTNBP2, CYP20A1, CYP24A1, CYP2C19, CYP2J2, CYP2S1, DAB2IP, DAG1, DAGLB, DAPK1, DBNDD1, DBR1, DCAF8L1, DCDC1, DCTN3, DDO, DDX42, DENND11, DENND4C, DFFA, DGKB, DGKQ, DHCR7, DHFR, DHH, DHRS2, DHRS3, DHRS9, DHTKD1, DHX37, DHX40, DIAPH3, DIP2A, DIP2B, DISC1, DISP2, DLK2, DLX4, DLX5, DMBT1, DMD, DNAH14, DNAJB5, DNAJC3, DNMT3B, DOCK6, DOHH, DONSON, DPF3, DPP7, DPYD, DRC11, DSC2, DSC3, DSG3, DST, DUOX1, DUSP5, DUT, DYSF, ECM1, ECT2L, EDEM2, EFR3A, EHD1, EHD2, EIF5, EIF6, EMX1, ENOX2, ENPP1, EPHA7, EPM2A, EPN3, ERBB2, ERBB4, ERCC3, ESPNL, ESR1, EVL, EXOSC10, EXPH5, EXT1, EXTL1, EYA2, F10, F13A1, F2RL1, F2RL3, F8, FAM124A, FAM163A, FAM20C, FANCM, FARP1, FAT2, FAT4, FBN2, FBXW5, FCF1, FCN1, FECH, FGA, FGD2, FIBIN, FLAD1, FLT4, FLYWCH2, FN1, FOS, FOXA2, FOXE3, FOXI1, FOXP1, FOXP4, FOXRED2, FPGS, FREM2, FRMD6, FRMPD2, FSHB, FSTL4, FUT2, FXN, G3BP2, G6PD, GABRA4, GALR3, GART, GATA4, GCK, GCSH, GDAP2, GFM2, GGCT, GJD3, GLB1, GLDC, GLIS3, GLP1R, GLRA2, GLTPD2, GM2A, GNA14, GNAL, GOLGA5, GPM6A, GPR157, GPSM1, GRB7, GREB1, GRID2, GRIK2, GRIN2D, GRK7, GRM4, GRM7, GRM8, GRN, GTF2H3, GTF3C5, GUCA1C, H1-2, HACL2, HADHB, HAGH, HAS1, HBG2, HDAC9, HEPH, HERPUD1, HFM1, HIRA, HK2, HMGCLL1, HNF4A, HNRNPA0, HOPX, HPCAL1, HTR3A, HUWE1, HYAL4, IDO2, IFFO1, IFT81, IGF1, IGF2R, IGSF10, IGSF3, IL12RB1, IL15, IL20RA, IL20RB, INPP5E, INTS1, IREB2, ITGA2B, ITGA5, ITGA6, ITGAL, ITGAV, ITGAX, ITGB5, ITM2A, KANK1, KCMF1, KCNC2, KCNC3, KCND3, KCNG4, KCNH1, KCNH2, KCNH5, KCNH6, KCNJ15, KCNJ2, KCNN4, KCNQ4, KCNT1, KDM5A, KHK, KIAA0232, KIAA0319L, KIF1A, KIF20B, KIF21B, KIF25, KIF5A, KIFC3, KLB, KLHDC2, KLHL10, KLK14, KRT16, KRT20, KRT27, KRT3, KRT71, KRT72, KRT78, KRT83, L3MBTL4, LAMA1, LAMA3, LAMC2, LARP1B, LCN12, LEMD2, LEPR, LIPG, LIPI, LMNA, LMTK1, LPA, LPGAT1, LPIN2, LRBA, LRCH1, LRP5, LRRC37B, LRRFIP2, LRRK1, LRSAM1, LTBP3, LTBP4, LYST, MACF1, MAF, MANEA, MAP3K2, MAP4, MARK3, MASP2, MAST2, MATN4, MBD2, MBP, MCF2L, ME3, MEGF8, MFN1, MFSD2B, MFSD8, MGAT3, MGAT5, MIA2, MIB2, MINK1, MLH3, MMAB, MMUT, MPST, MRI1, MRPL42, MSL2, MSX2, MTMR11, MTMR14, MTR, MTX2, MUC17, MYBPC2, MYC, MYH9, MYLK, MYO1D, MYO1H, MYO7A, MYPN, MYT1, MYT1L, NAGS, NARS1, NAT10, NDRG4, NELL2, NF2, NIT1, NKX2-6, NLRP13, NME7, NMUR1, NMUR2, NOTCH2, NR2C1, NSD1, NSL1, NSMAF, NTRK1, NUAK1, NUBPL, NUDCD1, NUP98, NWD1, NXF3, OASL, OGFR, OPALIN, OPN3, OR10H2, OR10J5, OR13C2, OR1S2, OR4C11, OR56A4, OR5B3, OR8K1, OSBPL8, OSTC, OTOF, PAG1, PAK3, PANK3, PAPSS2, PARS2, PAX3, PCDH18, PCDH20, PCDHB13, PCDHB5, PCDHB6, PCLO, PCSK6, PDE10A, PDE4D, PDE9A, PDK1, PDZRN4, PFKM, PGC, PGK2, PGM2L1, PGR, PHETA2, PI4K2B, PIF1, PIGV, PITPNM1, PITRM1, PKD2, PKD2L1, PKNOX2, PKP3, PLA2G6, PLD1, PLEKHF1, PLEKHG2, PLEKHG4B, PLEKHG5, PLEKHH2, PLEKHH3, PLVAP, PNN, POLR3A, POU2F1, PPL, PPP1R12C, PPP2R3A, PPP2R5B, PRCP, PRDM9, PREP, PRICKLE3, PRKDC, PRMT7, PRPF3, PRR23A, PRTG, PRUNE2, PSAP, PSMC3IP, PSMD10, PSMD3, PTGFR, PTPN6, PUS7L, QRSL1, RAB11FIP4, RAB7A, RALGAPA1, RANBP17, RASGRP4, RBM19, RCBTB2, RCL1, REEP1, REM2, RESP18, RFNG, RGMB, RGS12, RIF1, RIN3, RMND5B, RNASEH2B, RND1, RNF114, ROR1, RORC, RPE65, RPGRIP1L, RPS6KA2, RPS6KA5, RRP1B, RSL24D1, RSRC1, RTKN, RUNX1, RYR1, RYR2, S100PBP, S1PR3, SACS, SAMD4B, SAMSN1, SATB2, SBF1, SCAP, SCARA3, SCARB2, SCEL, SCFD1, SCML4, SCN2A, SCN2B, SCN4A, SCN7A, SDCBP2, SDS, SEC23B, SEC24A, SECISBP2L, SERINC2, SERPINA1, SERPINA6, SERPINB7, SETD1B, SGCD, SGSM2, SGSM3, SH2D5, SH3BP2, SH3BP5, SH3BP5L, SH3PXD2B, SH3TC2, SI, SIAE, SIGLEC10, SIM1, SIVA1, SLAMF1, SLBP, SLC12A2, SLC12A9, SLC16A14, SLC16A5, SLC19A3, SLC22A1, SLC22A12, SLC25A30, SLC25A35, SLC25A37, SLC25A39, SLC29A1, SLC2A8, SLC30A9, SLC3A2, SLC44A4, SLC4A4, SLC5A1, SLC5A12, SLC6A15, SLC7A1, SLC7A11, SLC7A2, SLC9A4, SLCO4A1, SLFN13, SLMAP, SMARCAD1, SMC2, SMTN, SNED1, SOCS3, SORCS1, SOX30, SPAG6, SPART, SPATS2, SPIC, SPRY2, SPTBN5, SSR3, SSTR3, SSU72, ST6GALNAC1, STAB1, STARD6, STAT5B, STEAP3, STIL, STRA6, STS, STXBP5L, STYK1, SULF2, SYNJ2, SYTL2, SYTL3, TAF5L, TAFA4, TARDBP, TARS3, TCF7L2, TCIRG1, TDP1, TECTA, TERT, TF, TFIP11, TGFB1, TGM6, THAP7, THRA, THSD4, TICAM1, TIMM44, TLL2, TLN1, TLX2, TMBIM6, TMEM101, TMEM131L, TMPRSS9, TMTC4, TNFRSF13B, TNFSF14, TNIK, TNS1, TPP2, TPST2, TRAPPC10, TRAPPC3, TRDMT1, TREX1, TRIM68, TRIM71, TRIM9, TRMT2B, TRPM4, TRPM6, TRPV4, TRRAP, TSC1, TSPYL5, TXNRD2, UBE2L6, UBE2O, UBE2T, UBXN10, UGT2B10, UGT3A1, UHRF2, UNC13B, UNC13C, UPF1, UROC1, USP38, USP39, USP47, VPS13A, VPS18, VSX1, VWA1, WBP4, WDFY3, WDHD1, WDR37, WDR87, WDR89, WDR90, WNK1, WNT9A, WNT9B, WRNIP1, WWP1, XRCC5, YRDC, ZBTB25, ZDHHC8, ZFP37, ZNF521, ZNF652, ZNF670, ZNF708, ZNF765, ZNFX1, ZNRF3, ZXDA
Column: mmc6.xlsx-deleterious-Ensemble_geneID
Caption: 3,879 genes (Table S3) identified with the extrinsic and intrinsic PEER factors (Figure 5A; **Table S6**)  Table S6. SNV Analysis of Cell Lines, Related to Figure 5

Paper: PMC6381787 (part 2 of 3)
